Paper: PMC4777533
Source: Rummagene, which extracts columns of genes from supplementary tables. Genes are given as human symbols even where the study used another organism, and not in the table's order.

Column: pone.0150381.s001.docx-0-Gene_locus
Caption: which were chosen based on their associations to various skin malignancies and skin colours (**S1 Table**)  SNPs, PCR and SBE primers for the iPLEX Gold reactions.(DOCX)  Click here for additional data file
Genes (19): ASIP CLPTM1L DCT GPNMB HERC2 IRF4 KIT MITF MYO7A OCA2 PAX3 PLA2G6 SLC24A4 SLC24A5 SLC45A2 TP53 TYR TYRP1 VDR
